Paper: PMC10663445 (part 1 of 2)
Source: Rummagene, which extracts columns of genes from supplementary tables. Genes are given as human symbols even where the study used another organism, and not in the table's order.

Column: 41467_2023_43293_MOESM4_ESM.xlsx-Table_7_-_DEGs_in_hiPSC_neurons-Digoxin_3_vs_3_log2FC_-2_adjP_0_05
Caption: Across 6 batches, we generated miRNA profiles for **1**  Supplementary Data
Genes (1135): AAAS, AADAT, AASDHPPT, ABCC10, ABCD2, ABHD14B, ABHD17C, ABLIM2, ACADM, ACADSB, ACOT13, ACP6, ACSBG1, ACTR10, ADA2, ADAM23, ADAMTS6, ADARB2, ADCYAP1R1, ADD2, ADPRM, AFAP1L2, AFG1L, AGA, AGAP2, AGGF1, AGL, AGTRAP, AIF1L, AIG1, AK7, AKAP3, AKIP1, AKR1C1, AKR1C2, ALDH16A1, ALDH1L2, ALDH3B1, ALDH4A1, ALDH5A1, ALDH6A1, ALDH7A1, ALG10, ALG6, AMACR, AMER3, AMIGO1, AMN1, ANAPC16, ANGEL1, ANK2, ANK3, ANKEF1, ANKFN1, ANKRD18A, ANKRD26, ANKRD34A, ANKRD45, ANKRD46, ANO5, ANOS1, ANXA2R, ANXA4, ANXA6, AP4M1, APOBEC3C, AQP11, AQP4, ARAP1, ARB2A, ARHGAP28, ARHGEF37, ARL15, ARL6, ARMC1, ARMC3, ARMCX2, ARPIN, ARRB1, ARSA, ARSD, ARV1, ASB13, ASCL1, ASTN1, ASTN2, ATG10, ATG16L2, ATP10B, ATP1A2, ATP8A2, ATPSCKMT, ATRAID, B3GALT2, B3GALT5, B9D1, BABAM2, BBOF1, BBOX1, BBS12, BBS2, BBS4, BBS9, BCAN, BCAS3, BCKDHB, BCL11A, BCL11B, BDH2, BET1L, BHLHE22, BHLHE23, BIVM, BLACAT1, BORCS5, BPHL, BRCA1, BRCA2, BRI3BP, BRINP2, BRME1, BTBD17, BTBD3, BTD, BTN3A2, C11orf71, C14orf132, C17orf100, C17orf75, C1QTNF6, C1RL, C21orf58, C2orf68, C2orf72, C3orf18, C5, C7orf57, CA10, CACNA1E, CALB2, CALHM5, CALN1, CAMKMT, CAPNS1, CARF, CASP8, CBLN2, CBR4, CCDC14, CCDC177, CCDC180, CCDC191, CCDC61, CCDC71, CCDC90B, CCDC9B, CD200, CD24, CD248, CD99L2, CDC7, CDCA7, CDCA7L, CDH20, CDH7, CDK5R2, CDKN2C, CDPF1, CEND1, CEP120, CEP15, CEP192, CEP41, CEP57L1, CETN3, CFAP263, CFAP44, CFAP54, CFAP68, CFAP92, CFH, CGREF1, CHCHD4, CHGB, CHL1, CHMP6, CHRM2, CHST9, CHURC1, CILK1, CIMAP3, CIMIP5, CINP, CIRBP, CLBA1, CLGN, CLSTN2, CLVS1, CMKLR2, CMPK2, CNPY4, CNTLN, CNTN1, CNTN2, CNTN4, CNTNAP4, COG2, COG4, COL28A1, COL9A1, COMMD3, COPG2, CPLANE2, CPNE5, CPPED1, CPS1, CREB3L4, CREBL2, CREG2, CRISPLD1, CRYL1, CSDC2, CSGALNACT1, CSRNP3, CSRP1, CTBS, CTDSP1, CTF1, CTPS2, CYB5D2, CYBC1, CYP26A1, CYP26B1, CYP4V2, CYREN, CYS1, D2HGDH, DACH2, DARS1, DBNL, DBT, DCAF17, DCDC2, DCHS2, DCLRE1A, DCX, DDC, DDX25, DDX60, DDX60L, DECR1, DERA, DESI1, DET1, DGKI, DGLUCY, DHFR, DHFR2, DHRS3, DIPK1C, DISP2, DMAC1, DNAAF10, DNAH6, DNAH7, DNAJC22, DNAJC6, DNM3, DNPH1, DOCK1, DOLK, DORIP1, DPH5, DPH6, DRC1, DSCC1, DTD1, DTD2, DTWD2, DTX4, DUSP19, DUT, DYNC1I1, DYNC2I2, DYNC2LI1, DYNLT5, DZIP3, EBAG9, EBF2, ECM2, EEPD1, EFCAB11, EFCC1, EFHB, EFHC2, EHHADH, ELAC1, ELAVL2, ELAVL4, ELMOD2, ENKUR, ENOX2, ENPP4, ENTPD2, ENTPD5, ENTREP1, EPHA7, EPHB1, EPHX2, EPPK1, ERAP2, ERCC8, ERI2, ERLIN2, ESRRG, ETAA1, ETFBKMT, EVC, EXO5, EXOC4, EXTL2, F8, F8A1, FAHD2B, FAIM2, FAM107A, FAM110A, FAM111A, FAM114A2, FAM161B, FAM174B, FAM181B, FAM184B, FAM185A, FAM217B, FAM227B, FAM229B, FAM234A, FAM234B, FAM47E, FAM76A, FANCF, FARSB, FBXL4, FBXO48, FDPS, FGD3, FGF1, FGF12, FGF14, FGFR2, FH, FIGNL1, FMO5, FNDC10, FOLH1, FOXP2, FRAS1, FREM1, FREM3, FRMPD4, FSCN2, FSIP2, FUT8, FUT9, GABRA3, GABRB2, GABRG1, GAD2, GALE, GALK1, GALM, GALNTL6, GAMT, GBX2, GCA, GCNT2, GDPD1, GDPD2, GEMIN5, GEMIN6, GEMIN8, GGACT, GGCT, GHDC, GIN1, GLB1L, GLI4, GLRA3, GLYCTK, GMPPA, GNAL, GNG2, GOLGA5, GPAM, GPD1L, GPR22, GPR61, GPR85, GRAMD1B, GREM2, GRIA1, GRIN3A, GRM1, GRM3, GRM5, GSTA4, GSTK1, GSTO2, GSTZ1, GTF2A1, GTF2E1, GTF2H3, GTF2H5, GUF1, HADH, HAUS1, HDDC3, HDHD3, HEMK1, HEMK2, HEPACAM, HFM1, HGSNAT, HHAT, HIBADH, HIKESHI, HILPDA, HINT2, HLCS, HMGCLL1, HNMT, HOMEZ, HPF1, HPS6, HS1BP3, HS3ST5, HSDL1, HYAL2, ICE2, IDH2, IFIT3, IFT27, IFT70A, IFT80, IFT88, IFTAP, IGFBP5, IGSF3, IKZF1, IL33, IMPACT, IQCH, IRAG1, IRAK1BP1, IRAK4, ISLR2, ITFG1, ITGB4, JMJD7-PLA2G4B, JRKL, KBTBD7, KCND2, KCNG1, KCNIP1, KCNIP2, KCNIP4, KCNJ9, KCNK10, KCNMB2, KCNS2, KCNV1, KCTD12, KCTD18, KDM1B, KDM4D, KHK, KIAA0319, KICS2, KIT, KLHDC8A, KLHDC9, KLHL12, KLHL13, KLHL27, KLHL32, KLHL9, KNTC1, KRCC1, LACTB2, LAMP5, LANCL1, LBX1, LCMT2, LDAH, LEMD1, LFNG, LGI1, LGI2, LHPP, LHX9, LIAT1, LIMD2, LIX1, LMBRD2, LMO3, LNPK, LPAR4, LRRC10B, LRRC17, LRRC20, LRRC3, LRRC3B, LRRC55, LRRC8D, LRRCC1, LRRIQ1, LRRK2, LRRN2, LRTOMT, LUZP2, LYPD6, LYPLAL1, LYRM7, LYRM9, LYSMD1, MAB21L1, MAML3, MANSC1, MAOB, MAP2K6, MAP3K19, MAP9, MAPK10, MAPK4, MAPT, MARVELD1, MASP1, MAVS, MBNL3, MBOAT1, MBTPS2, MCTS1, MDH1B, MED11, MED7, MEIS1, MEIS2, MGAT4C, MIMS2, MKKS, MKS1, MLYCD, MMAB, MMACHC, MMD2, MMP15, MOCS1, MOCS2, MOCS3, MORN1, MORN3, MPP2, MPPED2, MRPL23, MRPL40, MRPL57, MRPS11, MRPS28, MRPS33, MSRB1, MSRB2, MT-ATP8, MT-CO1, MT-CO2, MT-CO3, MT-ND3, MT-ND4, MT-ND4L, MT-ND5, MT-ND6, MT3, MTAP, MTCH2, MTERF1, MTHFSD, MTRES1, MVB12A, MVK, MYCL, MYH15, MYLK, MYOM1, MYT1L, NADK2, NAGLU, NAP1L2, NAPB, NBN, NCAM1, NCAN, NDP, NDRG2, NDRG3, NDRG4, NDUFA8, NEK3, NELL2, NEUROD6, NEUROG2, NHLRC3, NIPAL3, NIPSNAP1, NIPSNAP3A, NKAIN4, NME5, NME6, NME9, NMNAT1, NMNAT2, NNT, NPNT, NPY5R, NRN1, NRSN1, NRSN2, NRXN1, NRXN3, NSG2, NSMCE1, NSUN5, NT5DC1, NTHL1, NTM, NTNG2, NTRK2, NUBPL, NUDT12, NUDT6, NUP37, NWD2, OARD1, OLFM3, OMA1, OMG, OPCML, OPHN1, ORC3, ORC5, OSGEPL1, OTP, P2RX3, P2RX6, PAAF1, PABPC5, PACRG, PAIP2B, PAK5, PALB2, PALM2AKAP2, PAQR4, PAQR8, PARS2, PAX2, PAX5, PAX8, PBLD, PCDHA1, PCDHA3, PCDHAC2, PCDHB7, PCDHGA1, PCDHGB1, PCDHGB7, PCMTD2, PCP4L1, PCYOX1L, PDE11A, PDE7B, PDK2, PDZRN4, PEX12, PEX7, PGAP3, PGAP4, PGLS, PGM2, PHKB, PHOSPHO2, PHYH, PI15, PID1, PIGK, PIGM, PIGP, PIGV, PIGZ, PIK3C2B, PIK3R1, PIK3R3, PIMREG, PIPOX, PKDREJ, PLCXD3, PLEKHB1, PLGRKT, PLP1, PLPP6, PLSCR3, PLXNA4, PLXNC1, PNMA5, PNMA8B, PNPO, POC1A, POGLUT2, POLA2, POLR3GL, POU6F2, PPIL3, PPIL6, PPIP5K2, PPM1H, PPOX, PPP1R3C, PPP1R3D, PPP1R3E, PPP1R3G, PPP1R9A, PRCD, PRDM13, PRIM1, PRKN, PRMT2, PRMT6, PRTFDC1, PRUNE1, PTCD2, PTGIS, PTGR2, PTGR3, PTK2B, PTPRK, PTPRN2, PTPRO, PTPRR, PUDP, PUS7L, PXMP4, PYROXD2, QPRT, QTGAL, RAB27B, RAB36, RAB3C, RAB40A, RAB9B, RAD50, RAD51C, RAMP2, RASGEF1C, RASSF10, RASSF4, RBBP9, RBL2, RBM43, RBM45, RCAN2, RECQL5, REEP1, REEP6, RELN, RERG, RIBC1, RIDA, RIMKLA, RIOX2, RIT2, RMDN1, RMI1, RNASEH2A, RNASEH2B, RNASEL, RNF141, RNF144A, RNF170, RNF187, RNF207, RNFT2, ROBO2, RPA3, RPGRIP1L, RRM2, RSRC1, RTKN, RUVBL1, S100B, S100PBP, SALL2, SAMD12, SAMD5, SAMD9, SAMD9L, SAXO6, SAYSD1, SCN2A, SCN7A, SCN9A, SCOC, SCRN2, SCRN3, SDHAF4, SDSL, SELENBP1, SELENOP, SEMA5A, SEMA6D, SENP8, SEPSECS, SERPINI1, SETDB2, SEZ6L, SGCD, SH3RF3, SHC4, SHF, SIAH3, SIX2, SKAP2, SKP2, SLC13A5, SLC16A9, SLC17A6, SLC17A8, SLC18B1, SLC1A1, SLC1A4, SLC24A3, SLC25A10, SLC25A27, SLC25A40, SLC25A45, SLC25A46, SLC26A2, SLC2A10, SLC32A1, SLC35A5, SLC35B4, SLC35D4, SLC35E2B, SLC35E3, SLC37A4, SLC38A10, SLC38A3, SLC38A9, SLC39A11, SLC44A3, SLC4A10, SLC4A4, SLC6A1, SLC7A14, SLCO1A2, SLFN13, SLIT3, SLITRK3, SLITRK4, SLITRK6, SLX4, SLX4IP, SMARCAL1, SMIM10L2A, SMIM10L2B, SMIM18, SMIM19, SMIM29, SMIM8, SMOC1, SMUG1, SNAPIN, SNX10, SNX17, SNX2, SNX29, SORCS2, SORCS3, SORL1, SPA17, SPACA9, SPAG8, SPATA17, SPATA6, SPATA7, SPC24, SPEF2, SPOCK3, SPON1, SPRN, SPTB, SRBD1, SRD5A1, SRD5A3, SRR, SST, ST6GAL1, ST6GAL2, ST6GALNAC3, ST6GALNAC5, ST8SIA2, STEAP2, STK32A, STK33, STOML1, STPG1, STRADB, STUM, STX17, STX7, SUCLG2, SUMF1, SUPT20H, SV2C, SYNC, SYNPO2, SYNPR, SYT4, TACO1, TACR1, TADA2A, TAFA2, TAFA5, TATDN3, TBC1D24, TBC1D5, TBCK, TCEAL8, TCEANC, TCEANC2, TCN2, TCTA, TCTN1, TDRKH, TECPR2, TENM4, TEX9, TFAP2A, TFAP2B, THBS4, THNSL1, THNSL2, THSD4, TIGD2, TIMELESS, TIMMDC1, TK2, TKFC, TLCD3B, TLN2, TLX3, TMBIM4, TMEM102, TMEM107, TMEM130, TMEM141, TMEM14A, TMEM150C, TMEM161A, TMEM169, TMEM17, TMEM177, TMEM182, TMEM187, TMEM196, TMEM218, TMEM229B, TMEM232, TMEM234, TMEM255A, TMEM260, TMEM62, TMEM8B, TMOD2, TMPRSS5, TMTC4, TNR, TRAM1L1, TRAPPC11, TRAPPC6A, TRAPPC9, TRIL, TRIM68, TRIQK, TRMT2B, TRMT9B, TRPM3, TRUB1, TSEN2, TSHZ1, TSNAXIP1, TTC12, TTC13, TTC5, TTC8, TTLL1, TXLNB, TXNRD3, UBE2D4, UBE2T, UBL7, UBLCP1, UBXN10, UEVLD, UNC5C, UQCC2, UROS, VANGL1, VARS1, VASH1, VCAM1, VCF2, VMAC, VPS13C, VPS29, VPS50, VRK1, VSNL1, VSTM2A, VSX2, VTCN1, VWA5A, VWA8, WBP1L, WDHD1, WDR31, WDR54, WDR5B, WNT7A, WSCD2, WWOX, XK, YEATS4, ZBBX, ZBED11, ZBED8, ZBTB14, ZBTB25, ZBTB37, ZBTB8B, ZC2HC1A, ZC3H8, ZFHX2, ZFHX4, ZFP14, ZFP2, ZFP41, ZFP62, ZFP69B, ZFP90, ZKSCAN7, ZMAT1, ZNF112, ZNF117, ZNF132, ZNF18, ZNF181, ZNF19, ZNF214, ZNF215, ZNF225, ZNF23, ZNF239, ZNF248, ZNF25, ZNF285, ZNF287, ZNF302, ZNF32, ZNF324B, ZNF334, ZNF33A, ZNF33B, ZNF362, ZNF385C, ZNF391, ZNF396, ZNF397, ZNF41, ZNF425, ZNF429, ZNF449, ZNF471, ZNF480, ZNF488, ZNF501, ZNF517, ZNF518A, ZNF524, ZNF525, ZNF528, ZNF599, ZNF606, ZNF610, ZNF611, ZNF624, ZNF641, ZNF658, ZNF660, ZNF678, ZNF681, ZNF69, ZNF691, ZNF697, ZNF701, ZNF730, ZNF737, ZNF74, ZNF747, ZNF765, ZNF772, ZNF774, ZNF780A, ZNF780B, ZNF792, ZNF793, ZNF804B, ZNF813, ZNF879, ZNF883, ZSCAN1, ZSCAN16, ZSCAN2, ZSCAN23, ZSCAN30, ZWILCH, ZWINT, ZYG11B

Column: 41467_2023_43293_MOESM4_ESM.xlsx-Table_7_-_DEGs_in_hiPSC_neurons-Oleandrin_3_vs_3_log2FC_-2_adjP_0_05
Caption: Across 6 batches, we generated miRNA profiles for **1**  Supplementary Data
Genes (1262): AAAS, AASDHPPT, ABCD2, ABHD14A, ABHD17C, ABRAXAS1, ACACB, ACADM, ACADSB, ACOT13, ACP6, ACSL6, ACTMAP, ACTR10, ADA2, ADAM23, ADAMTS18, ADAMTS6, ADARB2, ADCYAP1, ADCYAP1R1, ADD2, ADGRA2, ADORA1, ADPRM, AFAP1L2, AGA, AGAP2, AGGF1, AGL, AGTRAP, AIF1L, AIG1, AJAP1, AK7, AKAP3, AKAP7, AKIP1, AKR1C1, AKR1C2, ALDH16A1, ALDH1B1, ALDH1L2, ALDH5A1, ALDH6A1, ALDH7A1, ALG10, ALG6, AMACR, AMER3, AMIGO1, AMN1, ANAPC16, ANGEL1, ANK2, ANK3, ANKEF1, ANKFN1, ANKRD18A, ANKRD26, ANKRD34A, ANKRD45, ANKRD46, ANO5, ANOS1, ANXA2R, ANXA4, ANXA6, AP4M1, APCDD1, APOBEC3C, AQP11, AQP4, ARAP1, ARB2A, ARFRP1, ARHGAP28, ARHGEF37, ARHGEF6, ARL15, ARMC1, ARMC3, ARMCX2, ARPC4, ARPIN, ARRB1, ARSA, ARSD, ARV1, ASB13, ASCL1, ASTN1, ATG10, ATG16L2, ATM, ATP10B, ATP1A2, ATP8A2, ATPSCKMT, ATRAID, B3GALNT1, B3GALT2, B3GALT5, B9D1, BABAM2, BBS12, BBS2, BBS4, BBS9, BCAN, BCAS3, BCKDHB, BCL11A, BDH2, BET1L, BHLHE22, BHLHE23, BIVM, BLACAT1, BOK, BOLA1, BORCS5, BORCS6, BRCA1, BRI3BP, BRINP3, BRME1, BTBD17, BTD, BTN3A2, C11orf71, C14orf132, C17orf100, C17orf75, C1GALT1C1, C1QL4, C1QTNF6, C1RL, C21orf58, C2orf68, C2orf72, C3orf18, C5, C6orf118, C6orf89, C9orf72, C9orf85, CA10, CACNA1E, CALB2, CALHM5, CALN1, CAMKMT, CAPNS1, CARF, CASP6, CASP8, CASQ1, CBLN2, CBR4, CBX7, CCDC102B, CCDC14, CCDC177, CCDC180, CCDC191, CCDC61, CCDC71, CCDC71L, CCDC8, CCDC90B, CD200, CD24, CD248, CD99L2, CDC7, CDCA7, CDCA7L, CDH7, CDK5R2, CDKN2C, CDPF1, CELF4, CEND1, CEP120, CEP126, CEP15, CEP295, CEP41, CEP57L1, CEP63, CFAP263, CFAP54, CFAP68, CFAP92, CGREF1, CHAMP1, CHCHD5, CHGB, CHL1, CHMP6, CHRM2, CHTF8, CHURC1, CILK1, CIMAP3, CIMIP5, CINP, CIRBP, CLBA1, CLGN, CLSTN2, CLVS1, CMKLR2, CMPK2, CNPY4, CNTLN, CNTN1, CNTN2, CNTN4, CNTNAP3, CNTNAP4, COG2, COG4, COL19A1, COL28A1, COL5A1, COMMD3, COPG2, COQ5, COX15, CPPED1, CPS1, CRADD, CREB3L4, CREBL2, CREG2, CRISPLD1, CRYL1, CSDC2, CSGALNACT1, CSRNP3, CSRP1, CTBS, CTDSP1, CTF1, CYB5A, CYB5D2, CYBC1, CYP26A1, CYP26B1, CYP2R1, CYP4V2, CYREN, CYS1, DACH2, DARS1, DBNL, DBT, DCAF17, DCC, DCDC2, DCHS2, DCLRE1A, DCX, DDC, DDX25, DDX60, DDX60L, DECR1, DENR, DERA, DESI1, DET1, DGKI, DGLUCY, DHFR, DHFR2, DIPK1C, DISP2, DMAC1, DNAAF10, DNAH6, DNAH7, DNAJC12, DNAJC22, DNAJC6, DNPH1, DOCK1, DOCK10, DOLK, DORIP1, DPH5, DPH6, DPM3, DRC1, DSCC1, DTD1, DTD2, DTX4, DUSP15, DUSP19, DUT, DYNC2I2, DYNC2LI1, DYNLT5, DZIP3, EBAG9, EBF2, EFCAB11, EFCC1, EFHB, EFHC1, EFHC2, EHHADH, EID2B, ELAC1, ELAVL2, ELAVL4, ELMOD2, ELP3, EN1, ENKUR, ENOX2, ENPP4, ENTPD2, ENTPD5, ENTREP1, EPHA7, EPHB1, EPHX2, EPRS1, ERAL1, ERCC8, ERI2, ERLIN2, ERMARD, ERV3-1, ESRRG, ETAA1, ETFBKMT, EVC, EXO5, EXOC4, EXTL2, F8, F8A1, FADD, FAIM2, FAM107A, FAM110A, FAM111A, FAM114A2, FAM161B, FAM174B, FAM181B, FAM185A, FAM217B, FAM227B, FAM229B, FAM234A, FAM47E, FAM76A, FANCF, FANCL, FARSB, FBXL4, FDPS, FGF1, FGF12, FGF14, FGFR2, FH, FIG4, FIGNL1, FMO5, FNDC10, FOLH1, FOXB1, FOXP2, FOXRED2, FRAS1, FRAT1, FREM1, FREM3, FSIP2, FUT8, FUT9, FUZ, FZD2, GABRA1, GABRA3, GABRB2, GABRG1, GAD2, GALE, GALK1, GALM, GATA3, GATD3, GBX2, GCA, GCNT2, GDPD1, GDPD2, GEMIN6, GEMIN8, GGACT, GIN1, GK, GLB1L, GLI4, GLRA2, GLRA3, GMPPA, GNAL, GNG2, GOLGA5, GOLIM4, GPAM, GPC3, GPD1L, GPR180, GPR22, GPR61, GPR85, GPX8, GRAMD1B, GRIA1, GRIK1, GRIN3A, GRM1, GRM3, GRM5, GSTA4, GSTK1, GSTO2, GSTZ1, GTF2A1, GTF2E1, GTF2H3, GTF2H5, GUF1, HACD4, HADH, HAUS1, HDAC11, HDDC3, HDHD3, HEMK1, HEMK2, HEPACAM, HGSNAT, HHAT, HIBADH, HIBCH, HIF3A, HIKESHI, HILPDA, HINT2, HLCS, HLTF, HMGCLL1, HNMT, HOMEZ, HPF1, HPS6, HS1BP3, HS3ST1, HS3ST5, HSDL1, HYAL2, IBTK, ICE2, IDH1, IDH2, IFIH1, IFIT1, IFIT3, IFIT5, IFT27, IFT70A, IFT74, IFT80, IFT88, IGFBP5, IGFBPL1, IGSF3, IGSF9, IKZF1, IL33, IMPACT, INTS5, INVS, IQCH, IRAG1, IRAK1BP1, IRAK4, ISLR2, ITGB4, JMJD4, JMJD7-PLA2G4B, JRK, JRKL, KBTBD3, KBTBD7, KCND2, KCNIP1, KCNIP2, KCNJ8, KCNJ9, KCNK10, KCNMB2, KCNS2, KCTD12, KCTD18, KDM4D, KIAA0319, KIT, KLHDC1, KLHDC8A, KLHDC9, KLHL12, KLHL13, KLHL22, KLHL27, KLHL3, KLHL32, KLHL9, KNTC1, KRCC1, KSR2, LACTB2, LAMP5, LANCL1, LBX1, LCMT2, LDAH, LEMD1, LFNG, LGI1, LGI2, LHPP, LIAT1, LIMD2, LIPA, LIX1, LIX1L, LMBRD2, LMO1, LMO3, LNPK, LPAR4, LRATD1, LRFN5, LRRC10B, LRRC17, LRRC20, LRRC27, LRRC3, LRRC3B, LRRC55, LRRC8D, LRRCC1, LRRIQ1, LRRK2, LRRN2, LRRN3, LRRTM3, LRRTM4, LRTOMT, LUZP2, LYPD6, LYPLAL1, LYRM7, LYRM9, LYSMD1, MAB21L1, MACROD1, MAGEH1, MAML3, MANEA, MANSC1, MAOB, MAP2K6, MAP9, MAPK10, MAPK4, MAPT, MARVELD1, MASP1, MAVS, MBLAC2, MBNL3, MBOAT1, MBTPS2, MCTS1, MDH1B, MED11, MED20, MED7, MEIS1, MEIS2, METTL26, METTL5, MFAP2, MGAT4C, MIMS2, MINDY3, MKKS, MKS1, MLYCD, MMAA, MMAB, MMACHC, MMD2, MMP15, MMRN1, MOCS1, MOCS2, MOCS3, MORN1, MORN3, MPG, MPPED2, MRPL30, MRPL40, MRPL57, MRPS11, MRPS16, MRPS33, MSRB2, MT-ATP8, MT-CO1, MT-CO2, MT-CO3, MT-ND3, MT-ND4, MT-ND4L, MT-ND5, MT-ND6, MT2A, MT3, MTAP, MTCH2, MTERF1, MTERF4, MTHFSD, MTIF3, MTRES1, MVB12A, MVK, MYCL, MYLK, MYOM1, MYT1L, NADK2, NAGA, NAP1L2, NAP1L5, NAPB, NBN, NCAM1, NCAN, NCSTN, NDP, NDRG2, NDRG3, NDRG4, NDUFA8, NEK3, NELL2, NEMP2, NEUROD1, NEUROD6, NFU1, NHLRC3, NIPAL3, NIPSNAP1, NIPSNAP3A, NKAIN4, NME5, NME6, NMNAT1, NMNAT2, NNT, NPNT, NPY5R, NREP, NRN1, NRSN1, NRSN2, NRXN1, NRXN3, NSG2, NSUN3, NSUN5, NT5DC1, NTHL1, NTM, NTNG2, NTRK2, NUBPL, NUDT12, NUDT6, NUP37, NWD2, OARD1, OLFM3, OMA1, OMG, OPCML, OPHN1, ORC3, ORC5, OSGEPL1, OTP, P2RX6, PAAF1, PABPC5, PACRG, PAIP2B, PAK5, PALB2, PALM2AKAP2, PAQR4, PAQR8, PARP1, PARS2, PAX2, PAX5, PAX8, PCDHA1, PCDHB7, PCDHGA1, PCDHGB1, PCDHGB7, PCIF1, PCMTD2, PCP4L1, PDE11A, PDE5A, PDE7B, PDGFD, PDK2, PDZD11, PDZRN4, PECR, PEX10, PEX12, PEX16, PEX7, PGAP2, PGAP3, PGAP4, PGLS, PGM2, PHKB, PHYH, PI15, PIGBOS1, PIGC, PIGK, PIGM, PIGN, PIGP, PIGV, PIGZ, PIK3C2B, PIK3R1, PIK3R3, PIMREG, PIN4, PIPOX, PJVK, PKDREJ, PLCXD3, PLD5, PLEKHB1, PLGRKT, PLOD1, PLP1, PLPP6, PLSCR3, PLXNA4, PLXNC1, PNMA5, PNMA8B, PNPO, POC1A, POC5, POGLUT2, POLA2, POLR3GL, POP1, POU6F2, PPCS, PPIL3, PPIL6, PPIP5K2, PPM1H, PPOX, PPP1R3D, PPP1R3E, PPP1R3G, PPP1R9A, PRCD, PRDM13, PREB, PRIM1, PRKN, PRMT6, PRTFDC1, PRUNE1, PSKH1, PTCD2, PTGIS, PTGR2, PTGR3, PTK2B, PTPRN2, PTPRO, PTPRR, PUDP, PUS7L, PXMP4, PYM1, PYROXD2, QPRT, QTGAL, R3HDM2, RAB27B, RAB36, RAB3C, RAB40A, RAB9B, RAD17, RAD50, RAD51AP1, RAD51C, RAMP2, RASD2, RASGEF1C, RASSF10, RASSF4, RBBP9, RBL2, RBM43, RBM45, RCAN2, RECQL5, REEP1, RELN, RFTN1, RGS8, RIBC1, RIDA, RIMKLA, RIOX1, RIOX2, RIT2, RMDN1, RMI1, RMI2, RNASEH2A, RNASEH2B, RNASEL, RNF141, RNF144A, RNF170, RNF187, RNF207, RNFT2, ROBO2, RPA3, RRM2, RSRC1, RSU1, RTKN, RUSF1, RUVBL1, RYR3, S100B, S100PBP, SALL2, SAMD11, SAMD12, SAMD5, SAMD9, SAMD9L, SARDH, SAXO6, SAYSD1, SCN2A, SCN7A, SCN9A, SCOC, SCRN2, SCRN3, SDHAF3, SDHAF4, SDSL, SELENBP1, SEMA5A, SEMA6D, SENP8, SEPSECS, SERPINI1, SETDB2, SEZ6, SEZ6L, SFXN2, SGCD, SH3RF3, SHC4, SHF, SIAH3, SIX2, SKAP2, SKP2, SLC13A5, SLC17A6, SLC17A8, SLC18B1, SLC1A1, SLC1A4, SLC25A14, SLC25A27, SLC25A40, SLC25A45, SLC25A46, SLC26A2, SLC2A10, SLC30A6, SLC32A1, SLC33A2, SLC35A5, SLC35B4, SLC35C1, SLC35D4, SLC35E2B, SLC37A4, SLC38A10, SLC38A3, SLC38A9, SLC39A11, SLC44A3, SLC4A10, SLC4A4, SLC66A3, SLC6A1, SLC6A5, SLC7A14, SLCO1A2, SLCO5A1, SLFN13, SLITRK3, SLITRK6, SLX4, SLX4IP, SMARCAL1, SMIM10L2A, SMIM10L2B, SMIM18, SMIM19, SMIM29, SMIM8, SMOC1, SMUG1, SNAPIN, SNCG, SNX10, SNX17, SNX2, SNX29, SORCS2, SORL1, SPA17, SPACA9, SPAG8, SPATA17, SPATA6, SPATA7, SPC24, SPEF2, SPOCK3, SPON1, SPRN, SRBD1, SRD5A1, SRD5A3, SRR, ST18, ST6GAL1, ST6GAL2, ST6GALNAC3, ST8SIA2, STAMBP, STAT2, STEAP2, STK32A, STMP1, STN1, STOML1, STPG1, STRADB, STUM, STX17, STX7, STXBP6, STYXL1, SUCLG2, SULF1, SUMF1, SUPT20H, SV2C, SVOP, SYNC, SYNPO2, SYT4, TACO1, TACR1, TAFA2, TAMM41, TATDN3, TBC1D24, TBC1D5, TBCK, TCEAL8, TCEANC, TCEANC2, TCN2, TCTA, TCTN1, TDRKH, TECPR2, TENM4, TEX9, TFAP2A, TFAP2B, TFB1M, TGFBI, THAP7, THBS4, THNSL1, THNSL2, THSD4, THTPA, TIGD2, TIMELESS, TK2, TKFC, TLCD3B, TLN2, TLX1, TLX3, TM7SF2, TMBIM4, TMEM102, TMEM106C, TMEM107, TMEM121, TMEM129, TMEM130, TMEM134, TMEM141, TMEM14A, TMEM14B, TMEM150C, TMEM160, TMEM161A, TMEM169, TMEM17, TMEM177, TMEM182, TMEM186, TMEM187, TMEM196, TMEM218, TMEM219, TMEM229B, TMEM232, TMEM255A, TMEM260, TMEM35A, TMEM45A, TMEM53, TMEM8B, TMIGD2, TMOD2, TMPRSS5, TMTC4, TNR, TRAM1L1, TRAPPC11, TRAPPC6A, TRAPPC9, TRIL, TRIM68, TRIP13, TRIQK, TRMT9B, TRPM3, TRUB1, TSHZ1, TSNAXIP1, TSPAN2, TTC12, TTC13, TTC31, TTC5, TTC8, TTLL1, TUBGCP5, TXLNB, TXNRD3, TYSND1, UBE2D4, UBE2T, UBL7, UBLCP1, UBXN10, UCHL5, UCP2, UEVLD, UNC5C, UQCC2, UROS, VAMP4, VANGL1, VARS1, VCAM1, VCAN, VCF2, VIPAS39, VMA12, VPS13C, VPS50, VSNL1, VSTM2A, VSX2, VTCN1, VWA5A, VWA8, WBP1L, WDHD1, WDR31, WDR53, WDR54, WDR5B, WNT7A, WSCD2, WWOX, XK, XRCC4, YEATS4, YPEL1, ZBBX, ZBED11, ZBED8, ZBTB14, ZBTB25, ZBTB37, ZBTB42, ZBTB8B, ZC2HC1A, ZC3H8, ZDHHC15, ZFHX2, ZFHX4, ZFP14, ZFP2, ZFP41, ZFP62, ZFP69, ZFP69B, ZFP90, ZKSCAN3, ZKSCAN7, ZMAT1, ZMYND8, ZNF112, ZNF133, ZNF18, ZNF181, ZNF19, ZNF214, ZNF215, ZNF23, ZNF239, ZNF248, ZNF25, ZNF285, ZNF287, ZNF30, ZNF302, ZNF32, ZNF324B, ZNF334, ZNF33A, ZNF33B, ZNF347, ZNF354C, ZNF362, ZNF385C, ZNF391, ZNF396, ZNF397, ZNF41, ZNF425, ZNF449, ZNF471, ZNF480, ZNF488, ZNF501, ZNF517, ZNF518A, ZNF524, ZNF525, ZNF528, ZNF573, ZNF575, ZNF585A, ZNF599, ZNF606, ZNF610, ZNF611, ZNF624, ZNF641, ZNF658, ZNF660, ZNF678, ZNF681, ZNF69, ZNF691, ZNF697, ZNF701, ZNF737, ZNF74, ZNF765, ZNF772, ZNF774, ZNF775, ZNF780A, ZNF780B, ZNF792, ZNF793, ZNF804B, ZNF81, ZNF813, ZNF816, ZNF845, ZNF879, ZNF883, ZNF891, ZSCAN1, ZSCAN2, ZSCAN23, ZSCAN30, ZWILCH, ZWINT, ZYG11B

Column: 41467_2023_43293_MOESM4_ESM.xlsx-Table_7_-_DEGs_in_hiPSC_neurons-Proscillaridin_A_3_vs_3_log2FC_-2_adjP_0_05
Caption: Across 6 batches, we generated miRNA profiles for **1**  Supplementary Data
Genes (1030): AAAS, AASDHPPT, ABCC10, ABCD2, ABHD14A, ABHD14B, ABHD15, ABRAXAS1, ACAD9, ACADSB, ACBD4, ACOT13, ACP6, ACSL6, ACTL6B, ACTR10, ADA2, ADAM23, ADAMTS6, ADARB2, ADCYAP1R1, ADPRM, AFAP1L2, AFG1L, AGA, AGAP2, AGGF1, AGTRAP, AIF1L, AIG1, AK7, AKAP3, AKIP1, AKR1C1, AKR1C2, ALDH1L2, ALDH3B1, ALDH5A1, ALDH6A1, ALDH7A1, ALG10, ALG6, AMACR, AMER3, AMIGO1, AMN1, ANGEL1, ANK2, ANKEF1, ANKFN1, ANKRD26, ANKRD34A, ANKRD45, ANKRD46, ANO5, ANOS1, ANXA4, AP4M1, AQP11, AQP4, ARB2A, ARHGAP28, ARHGEF37, ARHGEF6, ARMC3, ARMCX2, ARPIN, ARRB1, ARSA, ARSD, ARV1, ASB13, ASCL1, ASTN1, ATG10, ATG16L2, ATP10B, ATP1A2, ATP8A2, ATPSCKMT, ATRAID, B3GALT2, B9D1, BABAM2, BBOF1, BBOX1, BBS12, BBS4, BBS9, BCAS3, BCKDHB, BCL11A, BCL11B, BDH2, BET1L, BHLHE22, BIVM, BLACAT1, BORCS5, BPHL, BRCA1, BRCA2, BRD2, BRI3BP, BRME1, BTBD17, BTD, BTN3A2, C11orf71, C14orf132, C17orf100, C17orf75, C1QTNF6, C1RL, C21orf58, C2orf72, C3orf18, C5, CA10, CACNA1E, CALB2, CALHM5, CALN1, CAMKMT, CAPNS1, CAPS2, CARF, CASP8, CBLN2, CBR4, CBX7, CCDC14, CCDC15, CCDC180, CCDC191, CCDC61, CCDC71, CCDC8, CCDC90B, CCDC9B, CD200, CD24, CD248, CD99L2, CDC7, CDCA7, CDCA7L, CDH7, CDK5, CDKN2C, CDPF1, CELF4, CELF5, CEND1, CEP126, CEP15, CEP192, CEP41, CEP63, CETN3, CFAP263, CFAP54, CFAP68, CFAP92, CGREF1, CHL1, CHMP6, CHRDL1, CHRM2, CHURC1, CILK1, CIMAP3, CIMIP5, CIRBP, CLBA1, CLGN, CLVS1, CMKLR2, CMPK2, CNGB1, CNPY4, CNTLN, CNTN1, CNTN2, CNTN4, CNTNAP4, COG2, COG4, COL28A1, COL9A1, COMMD3, COMMD4, COPG2, COXFA4L2, CPNE5, CPPED1, CPS1, CREB3L4, CREBL2, CREG2, CSGALNACT1, CSRP1, CTDSP1, CTF1, CYB5D2, CYBC1, CYP26A1, CYP26B1, CYP2R1, CYP4V2, CYS1, D2HGDH, DACH2, DBF4B, DBNL, DBT, DCAF17, DCLRE1A, DCX, DDX25, DDX28, DDX60, DECR1, DERA, DESI1, DET1, DGKI, DGLUCY, DHFR, DHFR2, DIS3L, DISP2, DMAC1, DNAH6, DNAH7, DNAJC12, DNAJC22, DNAJC6, DNPH1, DOLK, DPH5, DPH6, DRC1, DSCC1, DTD1, DTD2, DUSP15, DUSP19, DYNC2I2, DYNC2LI1, DYNLT5, DZIP3, EBAG9, EBF2, EFCAB11, EFCC1, EFHB, EFHC2, EHHADH, EID2B, ELAC1, ELAVL2, ELAVL4, ELP6, ENHO, ENKUR, ENOX2, ENPP4, ENTPD2, ENTPD5, EPHA7, EPHB1, EPHX2, EPPK1, EPRS1, ERCC8, ERI2, ERMARD, ERV3-1, ESRRG, ETFBKMT, EVC, EXO5, EXTL2, F8, F8A1, FAHD2B, FAIM2, FAM107A, FAM110A, FAM111A, FAM114A2, FAM174B, FAM185A, FAM217B, FAM227B, FAM229B, FAM47E, FAM76A, FANCF, FANCL, FANK1, FASTKD3, FBLN7, FBXL4, FBXO16, FBXO48, FGF1, FGF14, FGFR2, FIG4, FIGNL1, FMO5, FNDC10, FOLH1, FOXP2, FRAS1, FRAT1, FREM1, FREM3, FRS3, FSCN2, FUZ, GAA, GABRA1, GABRB2, GABRG1, GALE, GALK1, GALM, GALNT16, GANC, GATD3, GDPD1, GDPD2, GEMIN8, GGACT, GIN1, GINS4, GK, GLB1L, GLI4, GLRA3, GLYCTK, GMPPA, GNAL, GNG2, GPAM, GPR22, GPR61, GPR85, GPX8, GRAMD1B, GRIK1, GRIN3A, GRM1, GRM3, GRM5, GSTA4, GSTK1, GSTO2, GSTZ1, GTF2A1, GTF2E1, GTF2H3, GTF2H5, GUF1, HAUS1, HDDC3, HDHD3, HEMK1, HEMK2, HFM1, HGSNAT, HHAT, HIBADH, HIKESHI, HILPDA, HINT2, HMGCLL1, HNMT, HOMEZ, HPS6, HS1BP3, HS3ST5, HSDL1, ICE2, IDH2, IFT27, IFT70A, IFT74, IFT80, IFT88, IFTAP, IGSF3, IKZF1, IL33, IMPACT, INTS5, IQCH, IRAG1, IRAK4, ISLR2, ITGB4, JCAD, JMJD7-PLA2G4B, KBTBD7, KCND2, KCNH1, KCNIP1, KCNIP2, KCNIP4, KCNJ9, KCNK10, KCNMB2, KCNS2, KCTD18, KDM4D, KHK, KIAA0319, KICS2, KIRREL3, KIT, KLHDC1, KLHDC9, KLHL12, KLHL27, KLHL32, KNTC1, KRABD2, KRCC1, LACTB2, LAMP5, LANCL1, LBX1, LCMT2, LDAH, LGI1, LHPP, LHX9, LIAS, LIAT1, LIMD2, LIX1, LMBRD2, LMO1, LMO3, LNPK, LPAR4, LRFN5, LRRC10B, LRRC20, LRRC27, LRRC28, LRRC3, LRRC3B, LRRC55, LRRC8D, LRRCC1, LRRIQ1, LRRK2, LUZP2, LYPD6, LYPLAL1, LYRM7, LYRM9, LYSMD1, MAB21L1, MAML3, MANSC1, MAOB, MAP2K6, MAP3K19, MAPK4, MARVELD1, MASP1, MAVS, MBLAC2, MBOAT1, MDH1B, MED11, MEGF6, MEIS1, MEIS2, METTL5, MFAP2, MGAT4C, MIF4GD, MKKS, MKS1, MLYCD, MMAA, MMAB, MMACHC, MMD2, MOCS1, MOCS2, MOCS3, MORN1, MORN3, MPG, MPPED2, MRPL40, MRPL57, MRPS33, MSRB2, MT-ATP8, MT-CO1, MT-CO2, MT-CO3, MT-ND3, MT-ND4, MT-ND4L, MT-ND6, MT2A, MT3, MTERF3, MTERF4, MTG1, MTHFSD, MTRES1, MUTYH, MYCL, MYLK, MYO15B, MYOM1, MYT1L, NADK2, NAGLU, NALCN, NAP1L2, NAPB, NBN, NCAN, NDP, NDRG2, NDRG3, NDRG4, NDUFA8, NDUFAF6, NEK3, NELL2, NEUROD6, NEUROG2, NHLRC3, NIPAL3, NIPSNAP1, NIPSNAP3A, NME5, NME9, NMNAT1, NMNAT2, NNT, NPY5R, NRN1, NRSN1, NRXN1, NRXN3, NSG2, NSMCE1, NT5DC1, NT5M, NTHL1, NTM, NTNG2, NUBPL, NUDT12, NUDT6, NWD2, OARD1, OLFM3, OMA1, OMG, OPHN1, ORC3, ORC5, OSGEPL1, OTP, P2RX3, P2RX6, PAAF1, PABPC5, PACRG, PAIP2B, PAK5, PAQR7, PARS2, PAX2, PAX5, PAX8, PBLD, PCDHA1, PCDHB7, PCMTD2, PCYOX1L, PDE11A, PDE5A, PDE7B, PDK2, PDZRN4, PECR, PEX10, PEX12, PEX7, PGAP2, PGAP3, PGAP4, PGLS, PGM2, PHKB, PI15, PID1, PIGC, PIGK, PIGM, PIGP, PIGV, PIGZ, PIN4, PIPOX, PJVK, PKDREJ, PLEKHB1, PLGRKT, PLP1, PLPP6, PLSCR3, PLXNA4, PLXNC1, PMP2, PNMA5, PNMA8B, PNPO, POC1A, POC5, POGLUT2, POLA2, POLR3GL, POP1, POU6F2, PPIL6, PPIP5K2, PPM1H, PPOX, PPP1R21, PPP1R3C, PPP1R3D, PPP1R3E, PPP1R3G, PPP1R9A, PRCD, PRDM12, PRDM13, PRIM1, PRIMPOL, PRKN, PRMT6, PRMT8, PRTFDC1, PRUNE1, PTCD2, PTGIS, PTGR2, PTK2B, PTPRN2, PTPRO, PTPRR, PUDP, PUS7L, PXMP4, PYROXD2, QTGAL, R3HDM2, RAB27B, RAB36, RAB3C, RAB40A, RAB9B, RAD17, RAD50, RAMP2, RASD2, RASGEF1C, RASSF10, RASSF4, RBBP9, RBM43, RBM45, RECQL5, REEP1, RELN, RERG, RIBC1, RIDA, RIMKLA, RIOX2, RIT2, RMDN1, RMI1, RMI2, RNASEH2A, RNASEH2B, RNASEL, RNF141, RNF144A, RNF170, RNF207, RPA3, RPGRIP1L, RRM2, RTKN, RTN4IP1, RWDD2B, S100B, SALL2, SAMD12, SAMD5, SAMD9, SAMD9L, SARDH, SAXO6, SAYSD1, SCN2A, SCOC, SCRN2, SCRN3, SDHAF3, SDSL, SELENBP1, SELENOP, SEMA4G, SEMA5A, SEMA6D, SENP8, SEPSECS, SERPINI1, SETDB2, SEZ6L, SFXN2, SGCD, SH3GLB2, SH3RF3, SHF, SIAH3, SIX2, SKAP2, SKP2, SLC13A5, SLC16A9, SLC17A6, SLC17A8, SLC18B1, SLC1A1, SLC24A3, SLC25A40, SLC25A45, SLC25A46, SLC2A10, SLC32A1, SLC35A1, SLC35A5, SLC35D4, SLC35E2B, SLC35E3, SLC37A4, SLC38A10, SLC38A9, SLC45A1, SLC4A10, SLC6A1, SLCO1A2, SLFN13, SLITRK3, SLX4, SLX4IP, SMARCAL1, SMIM10L2A, SMIM10L2B, SMIM18, SMIM19, SMIM8, SMOC1, SMUG1, SNAPIN, SNX10, SNX2, SNX29, SORCS2, SORL1, SPA17, SPACA9, SPAG8, SPATA17, SPATA6, SPATA7, SPC24, SPEF2, SPMIP4, SPOCK3, SPON1, SPRN, SPTB, SRBD1, SRD5A1, SRD5A3, SRR, ST3GAL1, ST6GAL1, ST6GAL2, ST6GALNAC3, ST6GALNAC5, ST8SIA2, STAMBP, STEAP2, STK32A, STOML1, STOX1, STPG1, STRADB, STUM, STX17, STX7, STXBP6, STYXL1, SUCLG2, SUMF1, SUPT20H, SVOP, SYNPO2, SYNPR, TADA2A, TAFA2, TAMM41, TARBP1, TATDN3, TBC1D24, TBC1D5, TBCK, TCEAL2, TCEAL8, TCEANC, TCEANC2, TCN2, TCTA, TCTN1, TECPR2, TENM4, TFAP2A, TFAP2B, THBS4, THEM4, THNSL1, THNSL2, THTPA, TIGD2, TIMELESS, TIMMDC1, TK2, TKFC, TLCD3B, TLN2, TLX3, TMBIM4, TMEM102, TMEM106C, TMEM107, TMEM116, TMEM129, TMEM130, TMEM141, TMEM143, TMEM14A, TMEM150C, TMEM169, TMEM17, TMEM177, TMEM182, TMEM187, TMEM218, TMEM229B, TMEM232, TMEM234, TMEM260, TMEM35A, TMEM45A, TMEM86A, TMEM8B, TMPRSS5, TMTC4, TNR, TNS2, TRAM1L1, TRAPPC11, TRAPPC6A, TRAPPC9, TRIL, TRIM68, TRIM7, TRMT2B, TRPM3, TRUB1, TSHZ1, TSNAXIP1, TSPAN2, TTC12, TTC31, TTC5, TTC8, TTLL1, TXLNB, TXNRD3, TYSND1, UBE2D4, UBE2T, UBL7, UBLCP1, UBXN10, UCP2, UQCC2, UROS, VCF2, VIPAS39, VSNL1, VSTM2A, VSX2, VTCN1, VWA5A, VWA8, WASHC3, WDHD1, WDR31, WDR54, WDR5B, WNT7A, WSCD2, XK, XRCC4, YEATS4, YPEL1, ZBBX, ZBED8, ZBTB14, ZBTB25, ZBTB8B, ZC2HC1A, ZC3H8, ZCWPW1, ZFHX2, ZFHX4, ZFP14, ZFP2, ZFP41, ZFP62, ZFP90, ZFYVE28, ZKSCAN7, ZMAT1, ZNF112, ZNF117, ZNF18, ZNF181, ZNF19, ZNF214, ZNF215, ZNF230, ZNF239, ZNF248, ZNF25, ZNF285, ZNF287, ZNF302, ZNF32, ZNF324B, ZNF334, ZNF33A, ZNF33B, ZNF362, ZNF385C, ZNF391, ZNF396, ZNF397, ZNF425, ZNF429, ZNF449, ZNF471, ZNF480, ZNF488, ZNF501, ZNF517, ZNF518A, ZNF524, ZNF525, ZNF528, ZNF573, ZNF575, ZNF599, ZNF606, ZNF610, ZNF611, ZNF624, ZNF641, ZNF658, ZNF660, ZNF681, ZNF69, ZNF691, ZNF697, ZNF737, ZNF747, ZNF765, ZNF772, ZNF774, ZNF780A, ZNF780B, ZNF782, ZNF793, ZNF804B, ZNF813, ZNF816, ZNF839, ZNF843, ZNF879, ZNF883, ZSCAN1, ZSCAN2, ZSCAN23, ZSCAN30, ZSWIM5, ZWINT, ZYG11B
